Paper: PMC3082219
Gene lists read by software from the paper's tables and supplementary files (Rummagene). Names were converted to human gene symbols, whatever the organism studied; row order is not kept.

Column: 1755-8794-4-30.nxml--SYMBOL
Caption: data, we went on to perform inference statistics on the meta analysis data. Table **2**  Differential Expression AnalysisSERPINA1PROS1LRP4NPC2LAMB3DPP4SDC4IPCEF1QPCTMPPED2TIMP1TFF3PRSS23METCDH3GGCTPDLIM4KRT19CITED1CHI3L1
Genes (20): LAMB3, GGCT, CDH3, QPCT, IPCEF1, MET, LRP4, MPPED2, KRT19, SDC4, PRSS23, CHI3L1, TFF3, CITED1, SERPINA1, TIMP1, NPC2, DPP4, PDLIM4, PROS1
